Paper: PMC12512113
Gene lists read by software from the paper's tables and supplementary files (Rummagene). Names were converted to human gene symbols, whatever the organism studied; row order is not kept.

Column: CEJI-50-56248.nxml-Table_1-Gene
Genes (9): BMI1, CBX2, CBX4, CBX8, L3MBTL2, PHC1, PHC2, PHC3, RNF2

Column: CEJI-50-56248-s001.pdf-2-Target_gene
Genes (10): BMI1, CBX2, CBX4, CBX8, L3MBTL2, PHC1, PHC2, PHC3, RING1, RNF2

Column: CEJI-50-56248-s001.pdf-6-Unnamed_0
Genes (5): BMI1, CBX2, CBX4, CBX8, L3MBTL2

Column: CEJI-50-56248-s001.pdf-8-Gene
Genes (7): BMI1, CBX2, CBX4, L3MBTL2, PHC1, PHC3, RNF2

Column: CEJI-50-56248-s001.pdf-9-Gene
Genes (9): BMI1, CBX2, CBX4, CBX8, PHC1, PHC2, PHC3, RING1, RNF2

Column: CEJI-50-56248-s001.pdf-11-Gene
Genes (5): L3MBTL2, PHC1, PHC3, RING1, RNF2
